Paper: PMC10989232
Gene lists read by software from the paper's tables and supplementary files (Rummagene). Names were converted to human gene symbols, whatever the organism studied; row order is not kept.

Column: FNR-68-10402.nxml-Table_1-Gene
Genes (9): MMP13, MT-CO2, GAPDH, MMP3, MMP9, MMP2, TIMP3, TIMP1, IL6
